Paper: PMC12680350
Gene lists read by software from the paper's tables and supplementary files (Rummagene). Names were converted to human gene symbols, whatever the organism studied; row order is not kept.

Column: ppat.1013755.s011.xlsx-Fig_8A-C-Gene
Genes (124): ACO1 ADAR ADH1C ALDOC APOL1 APOL6 AQP3 B2M BATF2 BIRC3 BST2 C1S CA5B CD68 CIMAP1B CMPK2 CTSL CXCL8 DDX60 DDX60L DHX58 DTX3L EEF1A1 EIF2AK2 EIF3L EIF4B EPSTI1 FAXDC2 FCGBP FGA FGB FGG GBP1 GBP4 H1-0 H2BC21 HELZ2 HERC5 HERC6 HLA-A HLA-B HLA-C HMCN1 HSH2D IFI16 IFI30 IFI35 IFI44 IFI44L IFI6 IFIH1 IFIT1 IFIT2 IFIT3 IFIT5 IFITM1 IFITM3 IGFBP1 IL4I1 IRF7 ISG15 ISG20 LAMP3 LAP3 LGALS3BP LGALS9 MASTL MDK MT-CO3 MX1 MX2 MYD88 NFE2L3 NLRC5 NMI NT5C3A OAS1 OAS2 OAS3 OASL OGFR PARP10 PARP12 PARP14 PARP9 PIK3AP1 PLAAT4 PLEKHA4 PLSCR1 PML PNPT1 PPM1K PTGDS RGS22 RIGI RSAD2 SAMD9 SAMD9L SAMHD1 SERPING1 SHFL SLC15A3 SP100 SP110 STAT1 STAT2 TDRD7 TGM2 THEMIS2 TLR3 TMEM140 TNFSF10 TRANK1 TREX1 TRIM14 TRIM21 TRIM22 TRIM25 TYMP UBA7 UBE2L6 USP18 XAF1 ZNFX1
